Paper: PMC3212952
Source: Rummagene, which extracts columns of genes from supplementary tables. Genes are given as human symbols even where the study used another organism, and not in the table's order.

Column: 1755-8794-4-56.nxml--Down-regulated
Caption: signature gene was significant with a FDP < 0.1 are listed in the Table **3**  Datasets in which genes in common metastatic signature of metastasis are significant with a Q < 0.1Up - regulated genesEZH2Down - regulated genesACTG2FUCA1JUNBPDE4DRAP1ASYNPO2CASP7GADD45BKRT15PIGBRARRES1TCF21CSRP1GJA1LUMPKIGSELETMEM49CYR61GNG12MAPK1PLA2G2ASLC12A4TPM1DPTGSNMFAP4PLEKHC1SMTNTSC22D1DSTNIER2NBL1PPP1R12ASORBS1VCLFILIP1LISL1PAGE4FLNCJMJD3PAMFOSBPCP4ACTA2CNN1DMNHBEGFMGPPYRO1D1TACC1BMPR1ACTGFFBLN1KCNMA1NR4A1RBPMSTAGLNCAMK2GDIO2FHL1LMOD1NR4A3SPARCL1ZFP36CCND2DKFZP564O0823FXYD3MCL1PPP1R12BSPG20BTG2JUNDKCNMB1MYH11MYLKSOD3TPM2
Genes (21): ACTA2, ACTG2, BMPR1A, BTG2, CAMK2G, CASP7, CCN1, CCN2, CCND2, CNN1, CSRP1, DIO2, DPT, DSTN, FILIP1L, FLNC, FOSB, FUCA1, GADD45B, JUND, TPM2

Column: 1755-8794-4-56.nxml--Unnamed_3
Genes (20): FBLN1, FHL1, FXYD3, GJA1, GNG12, GSN, HBEGF, IER2, ISL1, JUNB, KCNMA1, KCNMB1, KDM6B, KRT15, LUM, MAPK1, MFAP4, MYH11, PARM1, SYNM

Column: 1755-8794-4-56.nxml--Unnamed_4
Genes (20): FERMT2, LMOD1, MCL1, MGP, MYLK, NBL1, NR4A1, NR4A3, PAGE4, PAM, PCP4, PDE4D, PIGB, PKIG, PLA2G2A, PPP1R12A, PPP1R12B, PYROXD1, RAP1A, SOD3

Column: 1755-8794-4-56.nxml--Unnamed_5
Genes (17): RARRES1, RBPMS, SELE, SLC12A4, SMTN, SORBS1, SPARCL1, SPART, SYNPO2, TACC1, TAGLN, TCF21, TPM1, TSC22D1, VCL, VMP1, ZFP36

Column: 1755-8794-4-56.nxml--Genes_differentially
Genes (78): ACTA2, ACTG2, BMPR1A, BTG2, CAMK2G, CASP7, CCN1, CCN2, CCND2, CNN1, CSRP1, DIO2, DPT, DSTN, EZH2, FBLN1, FERMT2, FHL1, FILIP1L, FLNC, FOSB, FUCA1, FXYD3, GADD45B, GJA1, GNG12, GSN, HBEGF, IER2, ISL1, JUNB, JUND, KCNMA1, KCNMB1, KDM6B, KRT15, LMOD1, LUM, MAPK1, MCL1, MFAP4, MGP, MYH11, MYLK, NBL1, NR4A1, NR4A3, PAGE4, PAM, PARM1, PCP4, PDE4D, PIGB, PKIG, PLA2G2A, PPP1R12A, PPP1R12B, RAP1A, RARRES1, RBPMS, SELE, SLC12A4, SMTN, SOD3, SORBS1, SPARCL1, SPART, SYNM, SYNPO2, TACC1, TAGLN, TCF21, TPM1, TPM2, TSC22D1, VCL, VMP1, ZFP36
